Source: Rummagene, which extracts columns of genes from supplementary tables. Genes are given as human symbols even where the study used another organism, and not in the table's order.

Genes (14): ACSL1 USP10 ALDH1A3 RAP1A STEAP3 GPX4 SLC7A11 SNAI1 METTL14 RFK ALKBH5 TFR2 GPX2 DPP4
Column: v1.xml-Table_1-Target_s

Genes (8): PCBP2 METTL3 SLC7A11 GPX4 NCOA4 IGF2BP2 ACSL4 STIL
Column: v1.xml-Table_2-Target_s

Paper: PMC13539949
